Gene lists read by software from the paper's tables and supplementary files (Rummagene). Names were converted to human gene symbols, whatever the organism studied; row order is not kept.

Genes (287): ABHD12B, ACOT2, ACOXL, ACSS2, ACTC1, ACTG2, ADGRA2, AGPAT3, AJAP1, AKAP7, ALPK3, ANP32B, ANXA3, APC2, ARMH4, ARRB1, ARSL, ASTN1, ATF3, ATXN10, BAHCC1, BARX1, BAZ1A, BCL3, BMP2, BMP4, BMP7, BTBD17, CAPG, CAVIN1, CAVIN3, CCBE1, CCDC141, CCDC80, CDHR1, CDKN1A, CEP85L, CER1, CFLAR, CGAS, CHAC1, CHRNB4, CLDN11, CLU, CNN1, CNTFR, CNTN2, COL12A1, COL1A1, CPT1A, CRB2, CRLF1, CST1, CUZD1, CYP26A1, CYP51A1, CYRIA, DECR1, DGKK, DHRS3, DMRTA1, DMTN, DPPA2, DRC11, ECEL1, ECHDC3, EDIL3, EDNRB, EFEMP1, EGLN3, ELFN1, EPB41L3, EPHB3, EPN3, F2RL1, FABP3, FAS, FAT4, FBN1, FEZ1, FEZF1, FGF12, FGF19, FGF8, FGFBP3, FGFRL1, FHOD3, FLII, FN1, FOXA1, FOXC1, FRY, FRZB, FXYD6, GARIN1B, GBX2, GDF3, GPC3, GPR143, GPR37, GPRASP3, GRIN2B, GRPR, HAPLN1, HAS2, HESX1, HHLA1, HMOX1, HMX1, HOXB13, HPDL, HTR1A, HTR2C, IFITM1, IL13RA1, IRAK1, IRX1, IRX4, ISLR2, ITPKB, ITPRID1, KAZALD1, KIT, KLHL13, L1CAM, LEFTY1, LEFTY2, LHX4, LIMCH1, LIPG, LLPH, LMX1B, LRFN5, LRP2, MAN1A1, MAOA, MAP10, MAP1A, MAP6, MDFI, MECOM, MED18, MEGF10, MFAP3L, MICAL2, MID2, MLKL, MMP24, MMP9, MNS1, MOSPD1, MT1G, MT1X, MT2A, MVD, MYL9, NEFL, NEK3, NETO1, NFATC1, NGFR, NIPAL3, NKX2-5, NLRP12, NNAT, NODAL, NPTX2, NR5A2, NRP2, NTN1, NTS, OTX2, PAPLN, PARM1, PAX5, PAX7, PCDH10, PCDH7, PCDHA6, PCDHGA10, PDE2A, PDE4B, PDYN, PHF6, PHLDA3, PIM2, PITX2, PKDCC, PKIB, PLEKHA2, PLXNB2, PMEL, PNPLA4, PNPO, PRAC1, PRAC2, PRICKLE1, PRKCB, PRUNE2, PTGR3, PTPRB, PUS7L, RAI1, RGS5, RHOH, RIPK4, RIPOR1, RIPPLY3, RND3, ROR2, RPL41, RPS27L, RTP1, SATB2, SCD5, SCGB3A2, SEMA6A, SEMA6D, SEPTIN5, SERPINE1, SEZ6, SFRP1, SLC1A3, SLC30A3, SLITRK5, SMOC2, SOX3, SOX8, SP8, SPART, SPATA18, SPINK5, SPTBN2, STARD8, STMN2, TACR3, TAGLN, TAGLN3, TAL1, TBX1, TBX15, TCEAL5, TCEAL9, TENM1, TES, TFAP2C, TFCP2L1, TLX1, TMEFF2, TMEM200B, TMEM266, TMEM54, TMSB4X, TNC, TNFRSF10B, TNFRSF11A, TNFSF11, TNRC18, TPD52L1, TPM1, TPM2, TRDN, TRIM54, TSHZ1, TSHZ3, TSPAN18, TTBK1, TXNRD2, UTF1, VENTX, VGLL3, VIL1, VIM, VPS53, WDR72, XIAP, ZDHHC4, ZIC1, ZIC4, ZMAT3, ZNF280D, ZNF488, ZNF572, ZNF595, ZNF680, ZNF732, ZNF772
Column: 41467_2021_26296_MOESM8_ESM.xlsx-Fig_1-Unnamed_42

Genes (1845): A2ML1, A4GALT, AARD, ABCA5, ABCB1, ABCG4, ABHD12B, ABHD14B, ABHD4, ABTB1, ACADS, ACAT2, ACBD4, ACBD7, ACOT2, ACOXL, ACP2, ACP5, ACSF2, ACSM3, ACSS1, ACTA1, ACTC1, ACTG2, ADAM33, ADAM8, ADAMTS16, ADAMTS17, ADAMTS2, ADAMTS3, ADAMTS4, ADAMTS5, ADAMTS6, ADAMTS8, ADAMTS9, ADAP2, ADCK5, ADCY6, ADCY7, ADCY9, ADGRA2, ADGRB3, ADGRE2, ADGRG6, ADGRL2, ADI1, ADM, ADM2, ADM5, ADRA2A, AFAP1L1, AFAP1L2, AFP, AGMO, AGO4, AGPAT3, AHNAK, AHNAK2, AJAP1, AJM1, AJUBA, AK4, AKAP7, AKR1C3, ALDH1A3, ALG1, ALKAL2, ALPG, ALPK2, ALPK3, ALS2CL, AMH, AMIGO2, AMN1, AMOTL2, ANGPT1, ANGPTL2, ANGPTL4, ANKH, ANKRA2, ANKRD33B, ANKRD6, ANOS1, ANP32B, ANTKMT, ANTXR2, ANXA1, ANXA3, AP1S3, AP2A2, AP5S1, AP5Z1, APC2, APCDD1, APELA, APOBEC3F, APOC1, APOE, AQP4, ARFGAP3, ARFRP1, ARHGAP22, ARHGAP24, ARHGAP25, ARHGAP29, ARHGAP31, ARHGAP36, ARHGDIG, ARHGEF25, ARHGEF3, ARHGEF6, ARID5A, ARK2C, ARL13B, ARL15, ARMC10, ARMC5, ARMCX4, ARMCX6, ARMH4, ARRB1, ARSA, ARSJ, ARSL, ARVCF, ASIC1, ASTE1, ASTN1, ATAD3B, ATAD3C, ATF3, ATF5, ATP11B, ATP12A, ATP1A2, ATP1B2, ATP2A3, ATP2B4, ATP2C2, ATP6V1F, ATP8B1, ATP8B3, ATRNL1, ATXN1, ATXN10, ATXN7L2, AUTS2, AXL, B3GALT6, B3GNT7, B4GALT6, BACE2, BACH2, BAG1, BAHCC1, BAIAP3, BARX1, BASP1, BAX, BAZ1A, BBS10, BBS2, BBS9, BBX, BCAR1, BCAT2, BCHE, BCL11B, BCL2L2, BCL3, BCL7B, BCL9L, BCOR, BEND6, BEND7, BEX1, BEX5, BICDL2, BMF, BMP1, BMP2, BMP4, BMP7, BMPR2, BNIP3, BRF2, BRINP2, BSN, BTBD17, BTBD6, BTBD9, BTG2, BTG3, BTN3A1, BTN3A2, C11orf71, C12orf57, C16orf86, C16orf89, C17orf107, C17orf58, C1QL1, C1QL4, C1S, C1orf115, C1orf122, C1orf21, C1orf210, C3, C4orf33, C6orf89, C8orf58, C8orf82, CA11, CA2, CA4, CABLES1, CACHD1, CACNA1G, CACNA2D3, CACNB2, CACNB4, CACNG8, CADM1, CADM2, CALCB, CAMK1D, CAMK2N1, CAMK2N2, CAPG, CAPN13, CAPRIN2, CARD9, CASP7, CAT, CAVIN1, CAVIN3, CBARP, CBFA2T3, CBLC, CBLN1, CBR3, CBX8, CCBE1, CCDC102A, CCDC122, CCDC137, CCDC141, CCDC152, CCDC169, CCDC177, CCDC3, CCDC33, CCDC69, CCDC86, CCK, CCL2, CCL26, CCN1, CCN2, CCNA1, CCND1, CCNE2, CCNG2, CCPG1, CCSAP, CD109, CD1D, CD247, CD38, CD53, CD82, CD9, CDA, CDC14B, CDH26, CDH9, CDHR1, CDK14, CDKN1A, CEBPB, CEMIP2, CENPA, CEP57L1, CEP70, CEP85L, CER1, CERCAM, CFAP20DC, CFAP263, CFAP46, CFLAR, CGAS, CGNL1, CHAC1, CHCHD2, CHD3, CHMP4C, CHRD, CHRNA3, CHRNA4, CHRNA9, CHRNB4, CHST10, CHST11, CHST7, CHST8, CHST9, CIBAR1, CIMAP3, CITED4, CLCN7, CLDN1, CLDN19, CLIC6, CLMN, CLU, CMBL, CNN1, CNOT6L, CNTFR, CNTN1, CNTN2, COBL, COCH, COG8, COL11A1, COL12A1, COL18A1, COL1A1, COL22A1, COL23A1, COL25A1, COL27A1, COL2A1, COL5A2, COL6A1, COL6A2, COL8A2, COL9A2, CORO2B, COTL1, COX19, CPLX1, CPNE2, CPNE7, CPO, CPT1A, CRABP1, CRABP2, CRB2, CREB5, CREBBP, CRIP2, CRIP3, CRISPLD2, CRK, CRLF1, CROCC, CRTC3, CRYBA4, CRYBG1, CRYL1, CSMD2, CSPG4, CSPG5, CSRNP3, CTBS, CTSB, CTSK, CTSZ, CTU1, CUZD1, CXCL14, CXCL16, CXCL5, CXCR2, CYB5B, CYB5D2, CYP11A1, CYP26A1, CYP27A1, CYP2B6, CYP2S1, CYP2U1, CYP51A1, CYREN, CYRIA, DAAM2, DAGLA, DAPK3, DAZL, DBP, DCAKD, DCC, DCLK1, DCLK3, DCPH1, DDB2, DDHD2, DDIT4L, DDR2, DDRGK1, DDX28, DDX51, DDX60, DDX60L, DEF6, DENND1B, DENND2D, DENND3, DENND4A, DEPDC1, DGCR8, DGKA, DGKI, DGKK, DHRS3, DHRS4, DHRS4L2, DHX32, DIPK1A, DISP1, DKK2, DLL3, DMBX1, DMD, DMPK, DMRTA1, DMTN, DNAH17, DNAJC2, DNAJC6, DNAL4, DNER, DNM3, DOCK11, DOCK2, DOCK8, DOHH, DOK6, DPH6, DPP10, DPP4, DPPA2, DPPA3, DRAM1, DRC11, DRD2, DSC3, DSP, DST, DTNA, DTX2, DUS3L, DUSP2, DUSP23, DUSP26, DUSP4, DUSP5, DUSP6, DUSP9, EBF1, EBF4, ECEL1, ECHDC3, EDA2R, EDIL3, EDNRB, EEF1A2, EEF1AKMT2, EEIG1, EEIG2, EFEMP1, EFHC2, EFHD1, EFNA1, EFNA3, EFNA5, EGF, EGFLAM, EGFR, EGLN2, EGLN3, EHHADH, EIF4A2, ELAVL2, ELFN1, ELFN2, ELK3, ELMO1, ELMO3, ELOVL2, ELOVL7, EME2, EML2, EML3, EMX1, ENDOD1, ENDOG, ENPP2, ENPP4, ENTPD2, ENTPD5, ENTREP1, EPB41L3, EPB41L4A, EPHA3, EPHA7, EPHB3, EPM2A, EPN3, EPOR, EPS8, EPS8L2, ERBB2, ERFE, ERO1B, ERRFI1, ESRRG, ETV3L, ETV4, ETV5, EVA1B, EXOSC4, EXPH5, EYA1, F12, F13A1, F2RL1, F3, FAAH, FABP3, FABP7, FAM110A, FAM110C, FAM114A1, FAM13B, FAM163A, FAM171B, FAM174B, FAM174C, FAM222A, FAM43A, FAS, FASN, FAT2, FBLL1, FBLN2, FBLN5, FBN1, FBN2, FBP1, FBXL13, FBXL16, FBXO16, FBXO36, FCHO2, FDXR, FEM1A, FERMT1, FEZ1, FEZF1, FGD5, FGF1, FGF12, FGF17, FGF19, FGF2, FGFBP3, FGFRL1, FHIP2B, FHOD3, FIBCD1, FKBP14, FLNC, FLT3, FLT4, FMN2, FMNL3, FN1, FNDC5, FOSL1, FOSL2, FOXA1, FOXA2, FOXB1, FOXB2, FOXC1, FOXJ2, FOXL2, FOXL2NB, FOXO3, FOXP1, FPGT, FRAS1, FRAT2, FREM1, FRMD4B, FRMD5, FRMPD3, FRMPD4, FRRS1, FRY, FSCN1, FST, FZD10, FZD6, FZD7, FZD8, GAB2, GABARAPL1, GABRA5, GABRB2, GABRE, GABRG3, GABRP, GAD2, GAL3ST1, GAL3ST3, GAL3ST4, GALNT10, GALR1, GALR2, GARIN1B, GAS1, GAS7, GATA5, GBE1, GBX2, GCH1, GCLM, GCNT4, GDA, GDF15, GDF3, GDF7, GDPD1, GDPD2, GDPD3, GET4, GFAP, GFRA1, GIPC3, GLIPR1, GLIPR1L1, GLIPR2, GLT8D2, GMDS, GNB4, GNE, GNG11, GNG7, GPC3, GPC4, GPM6A, GPR137B, GPR143, GPR153, GPR157, GPR160, GPR176, GPR37, GPR50, GPR75, GPRIN3, GPSM2, GPT2, GRAMD4, GREB1L, GRHL1, GRHL2, GRIA4, GRID2IP, GRIK3, GRIN2B, GRIN2D, GRIP2, GRM3, GSG1, GSN, GSTM1, GSTM4, GSTO1, GTF2H2C, GTF2IRD2B, GUCY1B1, H1-0, H1-2, H3-5, HACD4, HAPLN1, HAPLN3, HAS2, HCFC1, HCN1, HCN2, HCN4, HDAC11, HEATR5A, HECW1, HERC3, HERC6, HES2, HES7, HESX1, HEXD, HHEX, HHIP, HHIPL1, HHLA1, HIBADH, HID1, HIP1R, HIVEP2, HK2, HLA-DQA1, HLTF, HMCN1, HMOX1, HMSD, HMX1, HOXB13, HPCAL4, HPGD, HPSE, HR, HRC, HS1BP3, HS3ST2, HS3ST5, HSD17B11, HSPA12A, HSPA4L, HTR1A, HTR1D, HTR2C, HTR7, IAH1, IBA57, ID2, IER5L, IFIT3, IFITM1, IFRD1, IFT56, IGF2, IGFBP2, IGFBP3, IGFBP6, IGLON5, IGSF9, IL10RB, IL13RA1, IL15, IL15RA, IL1RAP, IL21R, IL6R, INA, INHBE, INSM1, INTS15, INTS6L, IPMK, IQCJ-SCHIP1, IRAK1, IRAK4, IRF2BPL, IRF6, IRX1, IRX4, IRX5, IRX6, ISLR, ISLR2, ITGA2, ITGA2B, ITGA9, ITGB4, ITLN2, ITM2A, ITPKB, ITPR2, ITPRID2, IVNS1ABP, JAG2, JAK2, JAK3, JAZF1, JHY, JMJD4, JUNB, KATNAL2, KAZALD1, KCNA2, KCNAB3, KCNC3, KCNH2, KCNIP3, KCNJ12, KCNJ4, KCNK12, KCNK2, KCNK3, KCNK6, KCNMB1, KCNMB4, KCNN1, KCNN2, KCNQ1, KCNS3, KDR, KIAA0040, KIAA1755, KICS2, KIF12, KIF26A, KIF9, KISS1R, KIT, KITLG, KLF10, KLF4, KLF8, KLHDC7A, KLHL13, KLHL14, KLHL17, KLHL21, KLHL24, KLHL27, KLHL28, KLHL36, KLHL4, KLHL5, KLK1, KLK10, KLKB1, KLRG2, KMT2D, KREMEN1, KRI1, L3HYPDH, LACTB2, LAMA2, LAMA5, LANCL2, LARGE2, LARP7, LBX2, LCP1, LDB2, LDHD, LGALS3BP, LGALS8, LGI2, LGI3, LHFPL1, LHFPL3, LHFPL6, LHX2, LHX5, LIF, LIMCH1, LIMS2, LINGO2, LIPG, LITAF, LIX1, LIX1L, LLPH, LMBR1L, LMNA, LMO2, LMO3, LMX1B, LNPEP, LONRF2, LPAR1, LPAR3, LPCAT1, LPCAT2, LPP, LRFN4, LRFN5, LRP2, LRRC10B, LRRC17, LRRC2, LRRC3B, LRRC55, LRRC75A, LRRCC1, LRRK1, LRRN1, LRRN2, LRRN3, LRRTM1, LSS, LTBP1, LUZP2, LYNX1, LYPD1, M1AP, MACROD1, MACROH2A2, MADCAM1, MAFA, MAML2, MAN1A1, MAN2B2, MAP10, MAP1A, MAP1B, MAP2, MAP3K14, MAP3K15, MAP3K8, MAP4K2, MAP6, MAPK13, MAPK4, MAPK8IP1, MAPK8IP2, MAPRE3, MASP1, MBD3, MBOAT1, MBP, MCHR1, MCTP1, MCTP2, MDFI, MDGA2, MECOM, MED18, MEF2C, MEGF10, MEIOB, MELTF, MEPCE, METTL1, MFAP3L, MFAP4, MFGE8, MFSD6, MGARP, MGAT2, MGAT3, MGAT4A, MGAT5B, MGMT, MGST2, MIB2, MICAL2, MIEN1, MIF4GD, MIGA2, MIMS2, MISP3, MIXL1, MMAA, MMD, MMGT1, MMP14, MMP24, MMP25, MORC4, MOSPD1, MRGPRF, MRPL10, MRTO4, MSRB3, MT1E, MT1F, MT1X, MT2A, MTMR11, MTSS2, MTUS1, MVD, MVK, MX1, MX2, MXD1, MXD4, MXI1, MXRA5, MYB, MYBBP1A, MYCN, MYH2, MYH9, MYL11, MYL6, MYL7, MYL9, MYLIP, MYO15B, MYO1E, MYO3A, MYO6, MYOCD, MYOF, MYRF, MYSM1, MZT2A, NAALAD2, NACAD, NAGA, NAGS, NANOG, NANOGP8, NANOS1, NAP1L3, NAV2, NBPF1, NBPF15, NCAN, NCDN, NCOA5, NDNF, NDRG2, NDUFAF8, NEBL, NECTIN3, NEDD1, NEDD9, NEFL, NEFM, NEK3, NEK9, NES, NETO1, NEUROG3, NFAM1, NFASC, NFATC1, NFIA, NFIL3, NGFR, NHLH2, NIBAN1, NIPAL3, NKAIN4, NKX1-2, NKX2-5, NLRP12, NME2, NMNAT3, NMRK2, NMU, NNAT, NNT, NODAL, NOL4L, NOMO1, NOPCHAP1, NOS1, NOS1AP, NOXA1, NPAS1, NPAS3, NPM2, NPPB, NPTX2, NR5A1, NR5A2, NRBP2, NRG3, NRGN, NRP1, NRP2, NSG1, NTM, NTN1, NTRK3, NTS, NUAK1, NUAK2, NUDT16L1, NUDT18, NUDT19, NUDT3, NUP62CL, NXPE3, NXPH2, NXPH4, OAF, ODC1, OGDHL, OLIG3, OMA1, OPRK1, OPTN, OSBPL3, OSBPL5, OSBPL6, OSMR, OTOGL, OTUD1, OTX1, OTX2, OVOL1, P2RY1, P2RY11, P3H2, P4HA2, PABIR2, PABPC4L, PABPC5, PACSIN3, PAH, PAK4, PALLD, PALM, PAMR1, PAPLN, PAPPA, PAQR3, PAQR5, PAQR8, PARD3B, PARM1, PARVG, PAX5, PAX7, PBK, PCDH1, PCDH10, PCDH19, PCDH7, PCDH8, PCDH9, PCDHAC2, PCDHB5, PCDHGA10, PCDHGB4, PCDHGC4, PCED1B, PCK2, PCMTD2, PCOLCE, PCSK1, PCSK6, PCYT2, PDE4A, PDE5A, PDE6G, PDE8A, PDF, PDGFA, PDGFC, PDGFRA, PDLIM7, PDXP, PDYN, PDZD7, PDZRN3, PEAR1, PEX1, PFKFB4, PGM1, PGP, PHACTR2, PHF19, PHF6, PHLDA1, PHLDA3, PHLDB2, PHOX2A, PIDD1, PIGF, PIGP, PIGV, PIK3R1, PIK3R5, PINK1, PIP5K1B, PITX2, PIWIL2, PKDCC, PKNOX2, PKP3, PLA2G2A, PLA2G4A, PLA2G4C, PLA2G7, PLA2R1, PLAC9, PLAT, PLBD1, PLCD1, PLCD3, PLCD4, PLCG2, PLD1, PLEKHA2, PLEKHA6, PLEKHB1, PLEKHG1, PLEKHG3, PLEKHH2, PLEKHN1, PLIN2, PLOD2, PLS1, PLXDC1, PMEL, PMP22, PNCK, PNMA3, PNMA6F, PNPLA4, PNPO, POC1B, POLE4, POLK, POLR3H, POU2AF3, POU3F4, PPAN, PPP1R14A, PPP1R16B, PPP1R17, PPP1R1B, PPP1R3F, PPP2R2C, PPP3CA, PRAC1, PRAC2, PRDM1, PRDM16, PRDM5, PREX1, PRICKLE1, PRKAR1B, PRKCA, PRKCE, PRKCG, PRKCH, PRLR, PROCR, PROM2, PROS1, PRPF40B, PRPH, PRR14, PRR22, PRRG1, PRRT3, PRRX2, PRSS12, PRUNE2, PSMA6, PTBP3, PTCH1, PTCHD1, PTDSS2, PTGR2, PTGR3, PTH1R, PTPN3, PTPN6, PTPRB, PTPRM, PURA, PUS1, PUS7L, PXDNL, PXK, PYGL, QNG1, QRICH2, R3HDM2, RAB11FIP1, RAB12, RAB17, RAB37, RAB39B, RAB3IL1, RAB3IP, RAB5IF, RAB9A, RABEP2, RABGAP1L, RADIL, RAG1, RAI1, RALYL, RANBP17, RANGAP1, RASD2, RASEF, RASGRF2, RASGRP1, RASL10B, RASSF1, RASSF10, RAX, RBBP8NL, RBL2, RBM19, RBM24, RBMS3, RBMX2, RBP1, REEP6, REX1BD, RFTN2, RFX2, RFX4, RGL1, RGL3, RGMA, RGS10, RGS14, RGS16, RGS17, RGS3, RGS4, RGS5, RHBDF1, RHEBL1, RHOB, RHOBTB2, RHOBTB3, RHOU, RIGI, RIN3, RIOX2, RIPK1, RIPK4, RIPOR1, RIPPLY3, RLN2, RND1, RND3, RNF122, RNF212, RNF217, RNF43, ROBO2, ROBO3, ROMO1, ROR2, RORB, RPS27L, RPS6KA6, RRP1, RSPO4, RTL8B, RTN4RL1, RTP1, RUNX1T1, RUNX3, RYR1, S1PR1, SACK1B, SACS, SAFB2, SAMD12, SARM1, SAT1, SATB2, SCAF4, SCARA3, SCD5, SCGB3A2, SCN4A, SCN9A, SCNN1B, SCRN1, SCRN3, SCX, SDC2, SDHAF4, SDK2, SEC14L2, SEC14L5, SELENOP, SEMA3B, SEMA3C, SEMA3F, SEMA4G, SEMA5A, SEMA6A, SEMA6D, SENP7, SEPSECS, SERPINB4, SERPINB9, SERPINE1, SERPINF1, SERTAD2, SESN1, SETD1B, SETD7, SEZ6, SFI1, SFMBT2, SFN, SFR1, SFRP1, SFXN3, SGCE, SGK1, SGSM1, SH2B2, SH2D3C, SHB, SHC2, SHC3, SHD, SHFL, SHISA3, SHISA9, SHISAL1, SIAE, SIX2, SIX3, SIX5, SIX6, SKAP2, SKOR2, SLA, SLC12A8, SLC13A3, SLC15A2, SLC15A3, SLC16A12, SLC16A14, SLC16A2, SLC16A3, SLC16A5, SLC16A9, SLC17A7, SLC17A9, SLC18A2, SLC1A3, SLC1A4, SLC22A15, SLC22A23, SLC22A3, SLC24A2, SLC25A22, SLC25A30, SLC29A4, SLC35F1, SLC44A3, SLC46A1, SLC4A11, SLC4A7, SLC52A3, SLC66A3, SLC6A6, SLC6A9, SLC7A10, SLC7A11, SLC7A5, SLCO2A1, SLCO3A1, SLCO4A1, SLCO5A1, SLFN13, SLIT1, SLIT3, SLITRK1, SLITRK3, SLITRK5, SLITRK6, SLX9, SMAD3, SMAD6, SMARCD3, SMG9, SMIM14, SMIM29, SMIM8, SMOC1, SMOC2, SMPDL3B, SNAI3, SNAPC3, SNCAIP, SNTA1, SNTG1, SNTG2, SNX10, SOCS3, SORBS2, SORBS3, SORCS2, SOX12, SOX21, SOX3, SOX8, SP6, SP8, SPA17, SPARC, SPART, SPATA18, SPATA7, SPHK2, SPINK5, SPON1, SPON2, SPRED2, SPRED3, SPRN, SPRY1, SPRY2, SPRY4, SPSB1, SPTB, SPTBN2, SPTSSB, SRD5A3, SRGAP2C, SRPX, SRSF6, SRXN1, SSBP4, SSH3, ST3GAL5, ST6GAL2, ST8SIA4, ST8SIA5, ST8SIA6, STAC, STAMBPL1, STARD13, STARD8, STAT5A, STC1, STEAP2, STMN2, STOML1, STOML3, STON1, STRA6, STS, STUB1, STX16, SULF1, SULT1C4, SUSD5, SWT1, SYDE1, SYK, SYN3, SYNE4, SYNJ2, SYNM, SYNPO, SYP, SYT12, SYT2, SYT7, SYTL2, TAB3, TAC1, TAC3, TACC1, TACC2, TACR3, TAGLN, TAGLN3, TAL1, TANC2, TAOK3, TBC1D23, TBC1D8, TBC1D8B, TBC1D9, TBX1, TBX10, TBX15, TCEAL5, TCF15, TCF7, TCHP, TCP11L2, TDRD7, TEAD4, TEF, TEK, TELO2, TENM1, TENT5B, TES, TESMIN, TEX13B, TEX14, TFAP2C, TFAP2E, TFCP2L1, TFDP2, TFRC, TGFB2, THBS1, THEM6, THRB, THSD7B, TIMP3, TIPE1, TJP3, TLE2, TLE5, TLE6, TLL2, TLR5, TLX1, TM2D1, TM4SF1, TM4SF18, TM7SF3, TMC6, TMCC3, TMCO4, TMED1, TMEFF1, TMEFF2, TMEM114, TMEM121, TMEM128, TMEM132C, TMEM144, TMEM150C, TMEM154, TMEM158, TMEM160, TMEM161B, TMEM185A, TMEM185B, TMEM198, TMEM200B, TMEM200C, TMEM266, TMEM278, TMEM47, TMEM54, TMEM59L, TMEM68, TMEM97, TMPRSS2, TNC, TNFAIP6, TNFRSF10B, TNFRSF10C, TNFRSF11A, TNFRSF19, TNFSF11, TNNC1, TNNT2, TNRC18, TNRC6B, TOE1, TOX2, TP53BP1, TP53I3, TP53INP1, TP73, TPD52L1, TPM1, TPM2, TPPP, TRABD2A, TRABD2B, TRAF3IP2, TRAM2, TRANK1, TRAPPC12, TRDN, TRHDE, TRIB2, TRIB3, TRIL, TRIM14, TRIM21, TRIM22, TRIM54, TRIM6, TRIQK, TRMT61A, TRPA1, TRPC4, TRPC5, TRPC6, TRPM3, TRPM4, TRPS1, TSHZ1, TSHZ3, TSPAN18, TSPOAP1, TSR1, TSR3, TTBK1, TTC33, TTC39B, TTLL1, TTN, TUBB2A, TUBB4A, TUBB6, TUBE1, TULP1, TUSC1, TWIST2, TXNDC5, TXNRD2, UAP1L1, UBALD1, UBASH3B, UBE2S, UBXN8, UEVLD, UFM1, UGCG, UGT8, UNC45B, UNC5A, UPK3B, UQCC5, USP28, USP30, USP36, USP53, UTF1, UTP14A, VAMP4, VAMP8, VAT1L, VEGFA, VENTX, VGF, VGLL3, VIL1, VILL, VIM, VPS18, VPS37D, VPS53, VRTN, VSTM2B, VWA1, VWA5B1, VWC2, VWCE, WDFY2, WDPCP, WDR47, WDR72, WDR86, WFDC2, WFIKKN1, WFIKKN2, WHRN, WIPI1, WNT5A, WNT5B, WTIP, WWC3, XIAP, XK, XKR4, XKR5, XRN1, YJU2, YOD1, YPEL1, ZBED3, ZBED8, ZBTB41, ZBTB42, ZC3H10, ZC3H6, ZC3HAV1L, ZCCHC12, ZDHHC22, ZDHHC4, ZEB1, ZEB2, ZFHX2, ZFHX3, ZFHX4, ZFP14, ZFP36, ZFP92, ZFYVE16, ZHX1, ZIC1, ZIC4, ZMAT3, ZNF229, ZNF276, ZNF282, ZNF285, ZNF296, ZNF316, ZNF324, ZNF333, ZNF343, ZNF354C, ZNF395, ZNF428, ZNF438, ZNF440, ZNF454, ZNF48, ZNF488, ZNF516, ZNF518B, ZNF544, ZNF555, ZNF558, ZNF563, ZNF57, ZNF572, ZNF578, ZNF579, ZNF585A, ZNF595, ZNF624, ZNF668, ZNF680, ZNF689, ZNF699, ZNF726, ZNF732, ZNF771, ZNF772, ZNF790, ZNF792, ZNF799, ZNF823, ZNF829, ZNF841, ZNF860, ZNHIT2, ZSWIM5, ZYG11A
Column: 41467_2021_26296_MOESM8_ESM.xlsx-Fig_1-Unnamed_46

Genes (26): ACTC1, ACTG2, BCAR1, BMP2, BMP4, BMP7, COL12A1, COL1A1, CRK, EFEMP1, FBN1, FN1, FRZB, GNG11, ITGA2B, KITLG, LPAR3, MMP24, MYL9, PCDHA6, PIK3R5, PRKCB, TEK, TPM1, TPM2, VIM
Column: 41467_2021_26296_MOESM8_ESM.xlsx-Fig_S2-Unnamed_2

Genes (16): ATP2A3, CER1, COL18A1, COL1A1, COL2A1, GNB4, LAMA5, LEFTY1, LEFTY2, MYH9, MYL6, MYL9, NODAL, PLCD1, RGS14, SFN
Column: 41467_2021_26296_MOESM8_ESM.xlsx-Fig_S2-Unnamed_12

Genes (233): ABHD12B, ACOT2, ACOXL, ACTC1, ADGRA2, AGPAT3, AJAP1, AKAP7, ALPK3, ANP32B, ANXA3, APC2, ARMH4, ARRB1, ARSL, ASTN1, ATF3, ATXN10, BAHCC1, BARX1, BAZ1A, BCL3, BMP4, BMP7, BTBD17, CAPG, CAVIN1, CAVIN3, CCBE1, CCDC141, CDHR1, CDKN1A, CEP85L, CER1, CGAS, CHAC1, CHRNB4, CLU, CNN1, CNTFR, COL12A1, COL1A1, CPT1A, CRB2, CRLF1, CYP26A1, CYRIA, DGKK, DMRTA1, DMTN, DPPA2, DRC11, ECEL1, ECHDC3, EDIL3, EDNRB, EFEMP1, EGLN3, ELFN1, EPB41L3, EPHB3, EPN3, ERVH48-1, F2RL1, FABP3, FAS, FBN1, FEZ1, FEZF1, FGF12, FGF19, FGFBP3, FGFRL1, FHOD3, FN1, FOXA1, FOXC1, GARIN1B, GBX2, GDF3, GPC3, GPR143, GPR37, HAPLN1, HAS2, HESX1, HHLA1, HMOX1, HMX1, HOXB13, HTR1A, HTR2C, IFITM1, IL13RA1, IRAK1, IRX1, IRX4, ISLR2, ITPKB, KAZALD1, KIT, KLHL13, LIMCH1, LIPG, LLPH, LMX1B, LRFN5, MAN1A1, MAP1A, MAP6, MDFI, MECOM, MED18, MEGF10, MFAP3L, MICAL2, MMP24, MOSPD1, MT1X, MT2A, MVD, MYL9, NEFL, NEK3, NETO1, NFATC1, NGFR, NIPAL3, NKX2-5, NLRP12, NNAT, NODAL, NPTX2, NR5A2, NRP2, NTN1, NTS, OTX2, PAPLN, PARM1, PAX5, PAX7, PCDH10, PCDH7, PCDHGA10, PHF6, PHLDA3, PITX2, PKDCC, PLEKHA2, PMEL, PNPLA4, PNPO, PRAC1, PRAC2, PRICKLE1, PRUNE2, PTGR3, PTPRB, PUS7L, RAI1, RGS5, RIPK4, RIPOR1, RIPPLY3, RND3, ROR2, RPS27L, RTP1, SATB2, SCD5, SCGB3A2, SEMA6A, SEMA6D, SFRP1, SLC1A3, SLITRK5, SOX3, SOX8, SP8, SPART, SPATA18, SPINK5, SPTBN2, STARD8, STMN2, TACR3, TAGLN, TAGLN3, TAL1, TBX1, TBX15, TCEAL5, TENM1, TES, TFAP2C, TFCP2L1, TLX1, TMEM200B, TMEM266, TMEM54, TNC, TNFRSF10B, TNFRSF11A, TNFSF11, TNRC18, TPD52L1, TPM1, TPM2, TRDN, TRIM54, TSHZ1, TSHZ3, TSPAN18, TTBK1, TXNRD2, UTF1, VENTX, VGLL3, VIL1, VIM, WDR72, XIAP, ZDHHC4, ZIC1, ZIC4, ZMAT3, ZNF488, ZNF572, ZNF595, ZNF680, ZNF732, ZNF772
Column: 41467_2021_26296_MOESM8_ESM.xlsx-Fig_S2-Unnamed_24

Genes (5): CCDC141, CER1, TACR3, TCEAL5, TNC
Column: 41467_2021_26296_MOESM8_ESM.xlsx-Fig_S2-Unnamed_28

Genes (89): ACTA2, ACTB, AICDA, ALB, ALPL, B2M, CCNA2, CD44, CDC42, CDK1, CHD1, CHD7, CNOT3, CRIPTO, DES, DPPA2, DPPA3, DPPA4, DPPA5, EN2, ENG, ESRRB, ETV2, FGF2, FGF5, FLII, GAPDH, GATA1, GATA2, GATA6, GDF3, GFAP, GSC, HAND1, HNF4A, HPRT1, HSPA9, ISL1, KAT5, KLF4, LIN28A, MEIS1, MESP1, MIXL1, MYBL2, MYC, MYOD1, NANOG, NCAM1, NES, NKX2-5, NR0B1, NR5A2, NR6A1, NT5E, OLIG2, OTX2, PAF1, PAX6, POU5F1, PRDM14, RIF1, RPLP0, SALL4, SCN1A, SMAD1, SMAD2, SMAD3, SOX15, SOX17, SOX2, SOX3, SOX7, STAT3, TAGLN, TAL1, TAT, TBX3, TBXT, TCF3, TCL1A, TEK, TERT, THAP11, THY1, TRIM28, UTF1, ZFP42, ZFX
Column: 41467_2021_26296_MOESM8_ESM.xlsx-Fig_S12-Unnamed_3

Paper: PMC8517024
